Paper: PMC3177106
Gene lists read by software from the paper's tables and supplementary files (Rummagene). Names were converted to human gene symbols, whatever the organism studied; row order is not kept.

Column: v1.xml-Table_2-Gene
Genes (11): MYCN PSMA6 PSMB10 PSMB3 PSMB8 PSMB9 PSME2 SEPTIN5 SNCAIP USP21 VHL
